Paper: PMC12186522
Source: Rummagene, which extracts columns of genes from supplementary tables. Genes are given as human symbols even where the study used another organism, and not in the table's order.

Column: jo5c00781_si_001.pdf-0-S12
Genes (16): FAU, RPS13, RPS15, RPS16, RPS17, RPS18, RPS19, RPS20, RPS21, RPS23, RPS24, RPS25, RPS26, RPS27, RPS28, RPS29
